Source: Rummagene, which extracts columns of genes from supplementary tables. Genes are given as human symbols even where the study used another organism, and not in the table's order.

Genes (5): GPS2, RUNX1, MMP3, ANKRD26, ETV6
Column: cells-14-00023.nxml-Table_2-qPCR_Primers

Paper: PMC11720448
